Paper: PMC6050396
Source: Rummagene, which extracts columns of genes from supplementary tables. Genes are given as human symbols even where the study used another organism, and not in the table's order.

Column: fphar-09-00737.nxml--Up-regulated_genes
Caption: Tables 1, **2**  Endothelial-related genes PCR arrayTFPISPHKFAS1PLGFTIE-2CGL3CASP8AP1IL-6CD31CPP32ITGA5MMP-2KNOBCL2L1
Genes (11): APOE, CXCL3, MMP9, NPPB, PDGFRA, PF4, PLAT, PROCR, PTGS2, SELL, TIMP1

Column: fphar-09-00737.nxml--Down-regulated_genes
Caption: Tables 1, **2**  Endothelial-related genes PCR arrayTFPISPHKFAS1PLGFTIE-2CGL3CASP8AP1IL-6CD31CPP32ITGA5MMP-2KNOBCL2L1
Genes (14): BCL2L1, CASP3, CAV1, CFLAR, COL18A1, FAS, IL6, ITGA5, MMP2, PECAM1, PGF, SPHK1, TEK, TFPI
